Paper: PMC6114741
Gene lists read by software from the paper's tables and supplementary files (Rummagene). Names were converted to human gene symbols, whatever the organism studied; row order is not kept.

Column: 12920_2018_382_MOESM5_ESM.xls-Score-Additional_file_5_Positive_scores_for_gene-to-HNSCC_association_determined_by_HNdb_hypergeometric_test
Caption: Positive scores for gene-to-HNSCC association determined by HNdb hypergeometric test were referred to 30/**5**  Positive scores for gene-to-HNSCC association determined by HNdb hypergeometric test. (XLS 33 kb)
Genes (30): CSTB, POSTN, ACTB, PARK7, HSP90B1, HBB, PFN1, S100A7, HSPB1, LGALS7B, RAP1A, TPI1, ALB, TAGLN2, PRDX6, FABP5, ARHGDIB, BLVRB, PRDX2, SFN, PPIA, ANXA1, S100A9, KRT1, PRDX1, GSTP1, YWHAZ, LGALS1, KRT13, CALR

Column: 12920_2018_382_MOESM5_ESM.xls-Microarrays-Symbol
Genes (11): S100A9, TAGLN2, HSP90B1, ANXA1, CSTB, POSTN, KRT13, KRT1, YWHAZ, LAP3, GSTP1
